Gene lists read by software from the paper's tables and supplementary files (Rummagene). Names were converted to human gene symbols, whatever the organism studied; row order is not kept.

Genes (10): BST1, CD38, ENPP1, ENPP3, NADK, NADSYN1, NAMPT, NMNAT1, RNLS, SLC22A13
Column: 43856_2026_1818_MOESM2_ESM.pdf-7-AOX1

Genes (10): NMNAT3, NMRK1, NNMT, NNT, NT5C, NT5C1A, NT5C1B, NT5C2, NT5C3A, SLC5A8
Column: 43856_2026_1818_MOESM2_ESM.pdf-7-NMNAT2

Genes (9): CYP8B1, NADK2, NAPRT, NAXD, NAXE, NT5M, NUDT12, PNP, QPRT
Column: 43856_2026_1818_MOESM2_ESM.pdf-7-NT5E

Genes (9): PARP10, PARP14, PARP16, PARP4, PARP6, PARP8, PARP9, PTGIS, PTGS2
Column: 43856_2026_1818_MOESM2_ESM.pdf-7-NMRK2

Genes (5): ABL1, ALK, IGF1R, JAK2, MAP2K1
Column: 43856_2026_1818_MOESM2_ESM.pdf-8-protein

Paper: PMC13785651
